Source: Rummagene, which extracts columns of genes from supplementary tables. Genes are given as human symbols even where the study used another organism, and not in the table's order.

Genes (1183): AATF ADNP AEBP2 AFF1 AFF4 AGO1 AHR AHRR APC AR ARHGAP35 ARID1A ARID1B ARID2 ARID3A ARID3B ARID4A ARID4B ARID5B ARNT ARRB1 ASCL1 ASH1L ASH2L ASXL1 ASXL3 ATF1 ATF2 ATF3 ATF4 ATF7 ATM ATOH8 ATRX ATXN7L3 BACC1 BACH1 BACH2 BAHD1 BAP1 BATF BATF3 BCL11A BCL11B BCL3 BCL6 BCL6B BCLAF1 BCOR BDP1 BHLHE22 BHLHE40 BICRA BMAL1 BMI1 BMPR1A BNC2 BPTF BRCA1 BRD1 BRD2 BRD3 BRD4 BRD7 BRD9 BRF1 BRF2 CARM1 CASZ1 CAVIN1 CBFA2T2 CBFA2T3 CBFB CBLL2 CBX1 CBX2 CBX3 CBX4 CBX5 CBX7 CBX8 CC2D1A CCAR2 CCNT2 CD74 CDC5L CDK2 CDK6 CDK7 CDK8 CDK9 CDKN1B CDX2 CEBPA CEBPB CEBPD CEBPG CEBPZ CERS6 CHAF1B CHAMP1 CHD1 CHD2 CHD4 CHD7 CHD8 CIITA CLOCK COBLL1 CREB1 CREB3 CREB3L1 CREB5 CREBBP CREM CRX CRY1 CRY2 CSDC2 CSNK2A1 CTBP1 CTBP2 CTCF CTCFL CTNNB1 CUX1 CXXC4 CXXC5 DACH1 DAXX DDX20 DDX21 DDX5 DEAF1 DEK DIDO1 DLX4 DLX6 DMAP1 DNMT1 DNMT3B DPF1 DPF2 DR1 DRAP1 DUX4 E2F1 E2F3 E2F4 E2F5 E2F6 E2F7 E2F8 E4F1 EBF1 EBF3 EED EGR1 EHF EHMT2 ELF1 ELF2 ELF3 ELF4 ELF5 ELK1 ELK4 ELL ELL2 EOMES EP300 EP400 EPAS1 ERF ERG ESR1 ESR2 ESRRA ESRRB ESRRG ETS1 ETS2 ETV1 ETV2 ETV4 ETV6 EWSR1 EZH1 EZH2 FANCD2 FANCL FEZF1 FIP1L1 FLI1 FOS FOSB FOSL1 FOSL2 FOXA1 FOXA2 FOXF1 FOXF2 FOXJ2 FOXJ3 FOXK1 FOXK2 FOXL2 FOXM1 FOXO1 FOXO3 FOXP1 FOXP2 FOXP4 FOXS1 FUS GABPA GABPB1 GATA1 GATA2 GATA3 GATA4 GATA6 GATAD1 GATAD2A GATAD2B GFI1 GFI1B GLI1 GLI2 GLI4 GLIS1 GLIS2 GLIS3 GLYR1 GMEB1 GMEB2 GPS2 GRHL1 GRHL2 GSPT2 GTF2A2 GTF2B GTF2F1 GTF3A GTF3C1 GTF3C2 GTF3C5 HAND2 HBP1 HCFC1 HCFC1R1 HDAC1 HDAC2 HDAC3 HDAC6 HDAC8 HDGF HES1 HEXIM1 HEY1 HEY2 HHEX HIC1 HIF1A HIF3A HINFP HIVEP1 HLF HMBOX1 HMGA1 HMGB1 HMGB2 HMGN3 HMGXB4 HNF1A HNF1B HNF4A HNF4G HNRNPC HNRNPH1 HNRNPK HNRNPL HNRNPLL HNRNPUL1 HOMEZ HOXA3 HOXA7 HOXA9 HOXB13 HOXB5 HOXB7 HOXB8 HOXC5 HOXC6 HSF1 HSF2 ICE1 ICE2 ID3 IFNA1 IKZF1 IKZF2 IKZF3 ILF3 ILK INO80 INSM2 INTS11 INTS13 IRF1 IRF2 IRF2BP2 IRF3 IRF4 IRF5 IRF8 IRF9 ISL1 ISL2 JARID2 JDP2 JMJD1C JMJD6 JUN JUNB JUND KAT2A KAT2B KAT7 KAT8 KDM1A KDM3A KDM4A KDM4B KDM4C KDM5A KDM5B KDM6A KDM6B KLF1 KLF10 KLF12 KLF13 KLF14 KLF15 KLF16 KLF17 KLF3 KLF4 KLF5 KLF6 KLF7 KLF8 KLF9 KMT2A KMT2B KMT2C KMT2D L3MBTL2 L3MBTL4 LCORL LDB1 LEF1 LHX2 LIN54 LIN9 LMO1 LMO2 LYL1 MAF MAF1 MAFB MAFF MAFG MAFK MAML1 MAML3 MAX MAZ MBD1 MBD2 MBD3 MBD4 MCM2 MCM3 MCM5 MCM7 MCRS1 MECOM MECP2 MED1 MED12 MED25 MED26 MEF2A MEF2B MEF2C MEF2D MEIS1 MEIS2 MEN1 MGA MIER1 MITF MLLT1 MLLT3 MLX MLXIP MNT MNX1 MORC2 MPHOSPH8 MRTFA MRTFB MSX2 MTA1 MTA2 MTA3 MTF2 MXD4 MXI1 MYB MYBL2 MYCN MYF5 MYNN MYOCD MYOD1 MYOG MZF1 NAB2 NANOG NBN NCAPH2 NCBP1 NCOA1 NCOA2 NCOA3 NCOA4 NCOA6 NCOR1 NCOR2 NELFA NELFCD NELFE NEUROD1 NEUROG2 NFAT5 NFATC1 NFATC2 NFATC3 NFE2 NFE2L1 NFE2L2 NFIA NFIB NFIC NFIL3 NFIX NFKB1 NFKB2 NFKBIA NFKBIZ NFRKB NFXL1 NFYA NFYB NFYC NIPBL NKX2-1 NKX2-5 NKX3-1 NME2 NONO NOTCH1 NOTCH3 NR0B1 NR1H2 NR1H3 NR2C1 NR2C2 NR2F1 NR2F2 NR2F6 NR3C1 NR4A1 NR5A1 NR5A2 NRF1 NRIP1 NRL NSD2 NUFIP1 NUTM1 OGG1 OGT OLIG2 ONECUT1 ONECUT2 OSR2 OTX2 OVOL1 OVOL3 PAF1 PALB2 PARP1 PATZ1 PAX5 PAX6 PAX7 PAX8 PAXIP1 PBX1 PBX2 PBX3 PCBP1 PCBP2 PCGF1 PCGF2 PDX1 PGR PHB2 PHC1 PHF19 PHF20 PHF21A PHF5A PHF8 PHIP PHOX2B PITX3 PKNOX1 PLAG1 PLRG1 PML POU2AF1 POU2F1 POU2F2 POU2F3 POU3F1 POU3F2 POU4F2 POU5F1 PPARA PPARG PPARGC1A PRDM1 PRDM10 PRDM12 PRDM14 PRDM15 PRDM2 PRDM4 PRDM6 PREB PRKDC PRMT5 PROX1 PRPF4 PSIP1 PTBP1 PTTG1 PYGO2 RAD21 RAD51 RARA RB1 RBAK RBBP4 RBBP5 RBFOX2 RBM14 RBM15 RBM22 RBM25 RBM34 RBM39 RBP2 RBPJ RCOR1 REL RELA RELB REPIN1 REST RFX1 RFX2 RFX3 RFX5 RFXAP RING1 RLF RNF2 RORB RORC RPA2 RREB1 RUNX1 RUNX1T1 RUNX2 RUVBL1 RUVBL2 RXRA RYBP SAFB SAFB2 SALL1 SALL2 SALL3 SALL4 SAP30 SATB1 SCRT1 SETDB1 SETX SFMBT1 SFPQ SGF29 SHOX2 SIN3A SIN3B SIRT6 SIX1 SIX2 SIX4 SIX5 SKI SKIL SMAD1 SMAD2 SMAD3 SMAD4 SMAD5 SMARCA2 SMARCA4 SMARCA5 SMARCB1 SMARCC1 SMARCC2 SMARCD3 SMARCE1 SMC1A SMC3 SMC4 SNAI1 SNAI2 SNAPC1 SNAPC4 SND1 SNIP1 SNRNP70 SOX10 SOX11 SOX13 SOX2 SOX21 SOX3 SOX4 SOX6 SOX8 SOX9 SP1 SP140L SP2 SP3 SP4 SP5 SP7 SPDEF SPI1 SPIB SPIN1 SRC SREBF1 SREBF2 SRF SRSF1 SRSF3 SRSF4 SRSF7 SRSF9 SS18 SSRP1 STAG1 STAG2 STAT1 STAT2 STAT3 STAT5A STAT5B SUPT16H SUPT5H SUPT6H SUZ12 SVIL TAF1 TAF15 TAF2 TAF3 TAF7 TAF9B TAL1 TARDBP TASOR TBL1X TBL1XR1 TBP TBX18 TBX2 TBX21 TBX3 TBX5 TBXT TCF12 TCF21 TCF25 TCF3 TCF4 TCF7 TCF7L2 TCFL5 TCOF1 TEAD1 TEAD2 TEAD4 TERF1 TERF2 TERT TET2 TFAP2A TFAP2C TFAP4 TFCP2 TFDP1 TFDP2 TFE3 TFEB TGIF2 THAP1 THAP11 THRA THRAP3 THRB TLE3 TOP1 TOP2A TOX2 TP53 TP63 TP73 TRIM22 TRIM24 TRIM25 TRIM28 TRIP13 TRPS1 TRRAP TSC22D4 TSHZ1 TSHZ2 TWIST1 U2AF1 U2AF2 UBN1 UBTF USF1 USF2 USP7 VDR VEZF1 WDHD1 WDR5 WRNIP1 WT1 XBP1 XRCC3 XRCC5 XRN2 YAP1 YBX1 YBX3 YY1 YY1AP1 YY2 ZBED1 ZBED2 ZBED4 ZBTB1 ZBTB10 ZBTB11 ZBTB12 ZBTB14 ZBTB16 ZBTB18 ZBTB2 ZBTB20 ZBTB21 ZBTB24 ZBTB26 ZBTB33 ZBTB40 ZBTB42 ZBTB44 ZBTB48 ZBTB49 ZBTB5 ZBTB6 ZBTB7A ZBTB7B ZBTB8A ZC3H11A ZC3H8 ZEB1 ZEB2 ZFP14 ZFP28 ZFP3 ZFP36 ZFP37 ZFP41 ZFP42 ZFP57 ZFP64 ZFP69 ZFP69B ZFP82 ZFP90 ZFP91 ZFX ZFY ZGPAT ZHX1 ZHX2 ZIC2 ZIC5 ZIK1 ZIM3 ZKSCAN1 ZKSCAN2 ZKSCAN3 ZKSCAN5 ZKSCAN8 ZMIZ1 ZMYM2 ZMYM3 ZMYND11 ZMYND8 ZNF10 ZNF101 ZNF112 ZNF114 ZNF12 ZNF121 ZNF124 ZNF132 ZNF133 ZNF134 ZNF135 ZNF136 ZNF138 ZNF140 ZNF141 ZNF142 ZNF143 ZNF146 ZNF148 ZNF154 ZNF155 ZNF157 ZNF16 ZNF165 ZNF169 ZNF17 ZNF174 ZNF175 ZNF18 ZNF180 ZNF182 ZNF184 ZNF189 ZNF19 ZNF195 ZNF197 ZNF2 ZNF202 ZNF205 ZNF207 ZNF211 ZNF212 ZNF213 ZNF214 ZNF215 ZNF217 ZNF22 ZNF221 ZNF222 ZNF223 ZNF224 ZNF225 ZNF23 ZNF232 ZNF239 ZNF24 ZNF248 ZNF25 ZNF250 ZNF253 ZNF256 ZNF257 ZNF26 ZNF260 ZNF263 ZNF264 ZNF266 ZNF267 ZNF273 ZNF274 ZNF276 ZNF28 ZNF280A ZNF280C ZNF280D ZNF281 ZNF282 ZNF283 ZNF284 ZNF285 ZNF287 ZNF292 ZNF3 ZNF30 ZNF300 ZNF302 ZNF304 ZNF311 ZNF316 ZNF317 ZNF318 ZNF319 ZNF320 ZNF322 ZNF324 ZNF329 ZNF331 ZNF333 ZNF335 ZNF337 ZNF33A ZNF33B ZNF34 ZNF341 ZNF343 ZNF35 ZNF350 ZNF354A ZNF354B ZNF354C ZNF362 ZNF366 ZNF37A ZNF383 ZNF384 ZNF391 ZNF394 ZNF395 ZNF397 ZNF398 ZNF404 ZNF407 ZNF408 ZNF41 ZNF410 ZNF416 ZNF417 ZNF418 ZNF423 ZNF425 ZNF426 ZNF429 ZNF430 ZNF431 ZNF432 ZNF433 ZNF436 ZNF44 ZNF440 ZNF441 ZNF444 ZNF445 ZNF449 ZNF454 ZNF460 ZNF462 ZNF467 ZNF468 ZNF473 ZNF479 ZNF48 ZNF480 ZNF483 ZNF484 ZNF485 ZNF487 ZNF488 ZNF490 ZNF491 ZNF492 ZNF493 ZNF496 ZNF501 ZNF502 ZNF503 ZNF506 ZNF507 ZNF510 ZNF512 ZNF512B ZNF513 ZNF514 ZNF518A ZNF519 ZNF521 ZNF524 ZNF527 ZNF528 ZNF529 ZNF530 ZNF532 ZNF534 ZNF540 ZNF543 ZNF544 ZNF547 ZNF548 ZNF549 ZNF550 ZNF554 ZNF555 ZNF557 ZNF558 ZNF560 ZNF561 ZNF563 ZNF565 ZNF566 ZNF567 ZNF57 ZNF570 ZNF571 ZNF572 ZNF573 ZNF574 ZNF577 ZNF579 ZNF580 ZNF582 ZNF583 ZNF584 ZNF585A ZNF585B ZNF586 ZNF587 ZNF589 ZNF592 ZNF595 ZNF596 ZNF597 ZNF598 ZNF605 ZNF609 ZNF610 ZNF611 ZNF613 ZNF614 ZNF616 ZNF621 ZNF622 ZNF623 ZNF624 ZNF626 ZNF627 ZNF629 ZNF639 ZNF641 ZNF644 ZNF649 ZNF652 ZNF654 ZNF658 ZNF660 ZNF662 ZNF664 ZNF667 ZNF669 ZNF670 ZNF671 ZNF674 ZNF675 ZNF677 ZNF680 ZNF681 ZNF684 ZNF687 ZNF692 ZNF695 ZNF696 ZNF697 ZNF7 ZNF700 ZNF701 ZNF704 ZNF707 ZNF708 ZNF711 ZNF714 ZNF716 ZNF730 ZNF736 ZNF737 ZNF740 ZNF747 ZNF749 ZNF750 ZNF75A ZNF76 ZNF764 ZNF765 ZNF766 ZNF768 ZNF77 ZNF770 ZNF774 ZNF776 ZNF777 ZNF778 ZNF780A ZNF783 ZNF784 ZNF785 ZNF786 ZNF789 ZNF79 ZNF791 ZNF792 ZNF799 ZNF8 ZNF800 ZNF808 ZNF81 ZNF816 ZNF823 ZNF83 ZNF830 ZNF837 ZNF84 ZNF843 ZNF846 ZNF85 ZNF860 ZNF875 ZNF879 ZNF880 ZNF883 ZNF891 ZNF90 ZNF92 ZNF93 ZSCAN16 ZSCAN18 ZSCAN2 ZSCAN21 ZSCAN22 ZSCAN23 ZSCAN26 ZSCAN29 ZSCAN30 ZSCAN31 ZSCAN4 ZSCAN5A ZSCAN5C ZXDB ZXDC ZZZ3
Column: ADVS-12-e14601-s004.xlsx-File_S2-TF_Name

Paper: PMC12376626
